Paper: PMC6218557
Gene lists read by software from the paper's tables and supplementary files (Rummagene). Names were converted to human gene symbols, whatever the organism studied; row order is not kept.

Column: Table_3.xlsx-Sheet1-Symbol
Caption: All differentially expressed genes in this signaling pathway were identified (Supplementary Table **S3**)  The relative expression levels of differentially expressed genes in tight junction signaling pathway. The expression levels of genes in tight junction signaling pathway at 1, 4, 7, and 14 days after sciatic nerve crush were compared with those in normal nerve segments. Differentially expressed genes were listed and presented as log2Ratio  Click here for additional data file
Genes (64): ACTA1, ACTA2, ACTB, ACTC1, ACTG1, ACTG2, ARHGEF2, CDK4, CEBPA, CLDN1, CLDN10, CLDN11, CLDN14, CLDN15, CLDN19, CLDN2, CLDN20, CLDN22, CLDN23, CLDN4, CLDN5, CPSF2, CPSF3, CPSF4, CSTF3, F2RL2, FOS, GPAA1, JAM2, MAGI2, MPDZ, MYH1, MYH11, MYH14, MYH2, MYH3, MYH4, MYH6, MYH7, MYH7B, MYH8, MYL1, MYL4, MYL6, MYL9, MYLK, NFKB1, NGFR, PPM1J, PPM1L, PPP2R1B, PPP2R2C, PRKAR2A, RAB13, SNAP25, STX4, TGFB1, TGFBR1, TJP2, TJP3, TNF, TNFRSF11B, TNFRSF1B, VASP

Column: Table_3.xlsx-Sheet2-ACTG2
Genes (6): CLDN10, CLDN19, MAGI2, MYH11, MYH7, PPP2R2C
